Paper: PMC3670937
Gene lists read by software from the paper's tables and supplementary files (Rummagene). Names were converted to human gene symbols, whatever the organism studied; row order is not kept.

Column: pone.0064896.s002.xlsx-Table_S2-Unnamed_1
Caption: Text S1 and Tables S1 and **S2**  Eleven candidate DNA repair SNPs and their associations with breast cancer susceptibility in 2,720 breast cancer cases and 4,505 apparently healthy controls. (XLSX)  Click here for additional data file
Genes (10): BRCA2 XRCC1 XRCC3 MDM2 APEX1 ERCC6 MLH1 MSH3 ERCC5 PARP1
